Paper: PMC11209726
Gene lists read by software from the paper's tables and supplementary files (Rummagene). Names were converted to human gene symbols, whatever the organism studied; row order is not kept.

Column: thnov14p3603.nxml-Table_1-Gene
Genes (5): MYH11 PLIN2 COL1A1 GAPDH ACTA2
